Paper: PMC4391319
Gene lists read by software from the paper's tables and supplementary files (Rummagene). Names were converted to human gene symbols, whatever the organism studied; row order is not kept.

Column: 825157.f5.xlsx-eIF2alpha_IPA_results_txt-Unnamed_7
Genes (69): S1PR3 CD37 LCP2 CSF1R INPP5D CD180 LYN IGF1 ITGB5 C1QC TYROBP CSF3R CLDN11 HEXB IGFBP5 PIK3CG LAG3 CYBRD1 MSN B2M GPR84 VSIR CTSZ CCR3 TLR7 SLCO2B1 GRN CTSD SPI1 C3AR1 BCL2A1 LCP1 CD68 GFAP CST7 RUNX1 BNIP2 CMKLR1 CD9 CTSS CHI3L1 GUSB MAFB MYO1E FCGR2A ITGAX APBB1IP C1QA FCER1G ITGB2 RASGRP3 STAT3 CD53 GPNMB FCGR2B ITGAM HEXA HPGDS C1QB CLEC5A IRF8 OSMR TF CD84 SERPINA3 HLA-B CLEC7A SELPLG ARPC1B

Column: 825157.f5.xlsx-eIF2alpha_IPA_results_txt-Unnamed_8
Genes (75): CD37 IGF1 HEXB CLEC7A LCP1 IRF8 SPI1 FCGR2B C1QB MAN2B1 PIK3CG IGFBP5 FCGR2A HVCN1 SELPLG CYTH4 MSN MAFB CD84 LAG3 CCR4 CHI3L1 GPR84 HLA-B GUSB GPNMB CD68 ITGAM LCP2 VSIR C1QC GRN C3AR1 SERPINA3 S1PR3 TREM2 CD53 CLEC5A KLK6 OMA1 TLR7 CD180 SLC14A1 CTSZ RASGRP3 HPGDS BCL2A1 CTSS RUNX1 TBXAS1 OSMR C1QA ITGAX CSF3R GFAP SLCO2B1 NAIP STAT3 MYO1E LY86 LYN CLDN11 TF CTSD B2M ITGB2 CSF1R HEXA CD9 FCER1G CMKLR1 TYROBP CST7 INPP5D ITGB5

Column: 825157.f5.xlsx-eIF2alpha_IPA_results_txt-Unnamed_9
Genes (80): ITGB5 AR CIITA S1PR3 HEXB CD53 CCR6 CLEC7A TYROBP C1QB KLK6 CTSD HLA-B SERPINA3 C1QC LCP2 TF PIK3CG C1QA CLEC5A MYO1F FCER1G BRD2 CSF1R SELPLG CHI3L1 CTSZ TBXAS1 LY86 LCP1 ITGAX CD84 CEBPD ITGAM MAN2B1 CTSS GFAP SLC14A1 STAT3 CD37 CSF3R CST7 GRN CCL3 IGFBP5 HPGDS NAIP SPI1 CD9 FCGR2A SLC11A1 CD68 CD180 INPP5D OMA1 CMKLR1 PLXDC2 TLR7 MYO1E SAMSN1 FCGR2B CYBRD1 C3AR1 GPR84 OSMR GUSB IGF1 LAG3 MAMDC2 LYN ITGB2 GPNMB LAPTM5 IRF8 NCKAP1L HEXA TREM2 MAFB RUNX1 MSN

Column: 825157.f5.xlsx-eIF2alpha_IPA_results_txt-Unnamed_10
Genes (80): RUNX1 MAN2B1 OSMR HPGDS TREM2 TYROBP IRF1 CTSS LYN HEXA C3AR1 C1QB NAIP IRF8 ITGAX MYO1F C1QC SLC11A1 IGF1 TF CHI3L1 RASGRP3 CST7 SLC14A1 CMKLR1 HEXB MSN GFAP ITGB5 CD53 ITGAM CTSD GRN CLEC7A KAT2B CD84 CSF1R FCGR2B TLR7 STAT3 PRKCD LCP1 MYO1E SELPLG CD68 FCGR2A CSF3R LCP2 SERPINA3 EP300 INPP5D FCER1G CD180 FCGR1A CD37 SAMSN1 GH1 CEBPB C5AR1 CTNNB1 PIK3CG CTSZ MAFB GUSB CD9 SPI1 CLEC5A GNRH1 CRP GPR84 AR UNC93B1 TBXAS1 S1PR3 GPNMB IGFBP5 ITGB2 HLA-B CYTH4 LAG3

Column: 825157.f5.xlsx-eIF2alpha_IPA_results_txt-Unnamed_17
Genes (65): MYO1F FCGR2A CSF1R S1PR3 NCKAP1L ITGB2 LAPTM5 AR LYN IL4 IRF8 NAIP CSF3 ITGB5 TREM2 ITGAX TBXAS1 PIK3CG GPR34 SPI1 CEBPB TF MAN2B1 TNF MYC FCGR2B INPP5D CTSZ SELPLG TP53 ITGAM IGF1 CTSS SLC11A1 KAT2B LCP2 CSF3R RUNX1 LIF LCP1 STAT1 SERPINA3 CMKLR1 MSN TNFRSF1A RELA GFAP LAG3 HPGDS CLEC7A SP1 TYROBP TLR7 FCER1G RASGRP3 IL6 HEXB CEBPD IGFBP5 HLA-B GRN IFNG KLK6 STAT3 SAMSN1

Column: 825157.f5.xlsx-eIF2alpha_IPA_results_txt-Unnamed_18
Genes (68): CTSD STAT3 TYROBP CEBPB HEXB SLC11A1 CEBPA PLEK MYD88 SAMSN1 IGF1 LAG3 CTSS APP SP1 CEBPD GRN SPI1 PIK3CG TMEM176A LY86 AR MSN IL6 TGFB1 IRF8 FCGR2B CMKLR1 RUNX1 S1PR3 INPP5D LCP1 LECT2 GFAP FCER1G TREM2 JUN TP53 VEGFA IL13 CTSZ RASGRP3 SELPLG IGFBP5 MYO1F CSF3R ITGB2 STAT1 LYN NCKAP1L CSF1R RELA CSF3 ITGAM HLA-B EGFR GPR84 LCP2 KLK6 HPGDS REL TBXAS1 HEXA TLR7 TF GPNMB FCGR2A ITGB5

Column: 825157.f5.xlsx-eIF2alpha_IPA_results_txt-Unnamed_19
Genes (71): S1PR3 CTSS STAT6 AR IL1A IGF1 ITGAM LCP1 KLK6 JUN IL13 IRF8 FCGR2B ITGB2 RUNX1 CSF3R SLC11A1 SAMSN1 HEXB LAPTM5 GFAP GPNMB FCGR2A ITGAX TLR7 HLA-B TREM2 TF LCP2 CEBPB CEBPA SPI1 SP1 IGFBP5 MSN TP53 SERPINA3 STAT3 INPP5D MYO1F MAN1B1 SELPLG FCER1G CTSZ TNF LAG3 LY86 NCKAP1L IL6 CEBPD HPGDS PRKCD CSF1 PLEK GUSB GRN HCAR3 PIK3CG LYN TYROBP ITGB5 CSF1R RELA MAN2B1 REL RASGRP3 OSMR KITLG MAFB UNC93B1 SLC14A1

Column: 825157.f5.xlsx-eIF2alpha_IPA_results_txt-Unnamed_20
Genes (58): CSF3R HPGDS EGF MYO1F STAT3 SLC11A1 TYROBP GPR84 PIK3CG NCKAP1L FCGR2A KLK6 IGFBP5 TLR7 SELPLG GFAP FCGR2B LCP1 ITGAM IRF8 IGF1 PLEK INPP5D LAPTM5 TNF LEP HEXA NAIP TP53 ITGB2 SP1 TBXAS1 ITGAX JUN S1PR3 STAT6 MSN GRN LAG3 SPI1 CEBPD STAT1 HEXB IL1A CTSD EGFR RUNX1 MAN2B1 CEBPA MAFB LCP2 CEBPB SLCO2B1 FCER1G SLC14A1 SERPINA3 LYN HLA-B

Column: 825157.f5.xlsx-eIF2alpha_IPA_results_txt-Unnamed_21
Genes (60): SPI1 IGF1 TLR4 PRKCD IRF8 IGFBP5 CTSD TNF MYO1E TBXAS1 JUN SLC14A1 RUNX1 TLR7 PLEK GPNMB SLC11A1 LEP CEBPD LCP2 CEBPB ITGAM LYN GPR84 FCGR2B LAG3 MAFB HLA-B SELPLG ITGB2 TYROBP GUSB S1PR3 AR LAPTM5 LCP1 TP53 CTSS MYO1F MRPS31 LY86 ITGAX LEPR RASGRP3 GFAP UNC93B1 NCKAP1L STAT3 TF INPP5D RELA SAMSN1 ITGB5 EGFR HEXB TREM2 PIK3CG FCGR2A LTB4R GRN

Column: 825157.f5.xlsx-eIF2alpha_IPA_results_txt-Unnamed_22
Genes (57): RELA MYO1F RUNX1 TREM2 IRF8 IGF1 HPGDS LTB4R2 LY86 SERPINA3 LAPTM5 LAG3 UNC93B1 TGFB1 SELPLG FCGR2B NAIP ITGAX TLR7 SLC11A1 EP300 MAFB CTSS MSN TF CEBPA ITGAM TYROBP PTPN11 SAMSN1 HLA-B GUSB IL6 LEP FCER1G SLC14A1 LCP1 TBXAS1 NCKAP1L CSF3 IL4 PIK3CG S1PR3 MYO1E INPP5D SPI1 STAT3 GRN GFAP EGF LYN SLCO2B1 IGFBP5 ITGB2 MAN2B1 CEBPD LCP2

Column: 825157.f5.xlsx-eIF2alpha_IPA_results_txt-Unnamed_23
Genes (50): RASGRP3 HLA-B TLR7 ITGB2 PLEK INPP5D FCGR2A SERPINA3 SP1 HPGDS TF SELPLG RUNX1 PIK3CG ITGAM LCP1 SPI1 TP53 OSMR TBXAS1 MAN2B1 EP300 TREM2 CEBPB GRN EGFR ITGAX IL6 ITGB5 LCP2 IGF1 TNFRSF1A MAMDC2 MYO1F HEXA STAT1 GPR84 IGFBP5 NCKAP1L LYN S1PR3 CSF2 SAMSN1 STAT3 CTSZ NAIP IRF8 RELA TYROBP GFAP

Column: 825157.f5.xlsx-eIF2alpha_IPA_results_txt-Unnamed_24
Genes (46): PIK3CG HLA-B LYN LAPTM5 SP1 IRF8 SERPINA3 S1PR3 LCP1 TREM2 TYROBP JUN ITGAM MEFV SELPLG RASGRP3 STAT6 HEXB TGFB1 PLXDC2 IFNG TP53 CEBPD TF LCP2 LY86 MYO1E STAT3 SAMSN1 SPI1 NAIP IL6 INPP5D ITGB2 RUNX1 NCKAP1L ITGAX FCER1G IGF1 PTPN11 GRN UNC93B1 IGFBP5 FCGR2B LAG3 CEBPA

Column: 825157.f5.xlsx-eIF2alpha_IPA_results_txt-Unnamed_25
Genes (43): ITGB2 LAG3 LCP1 RUNX1 PIK3CG CEBPD HEXA IL6 PPL MAN2B1 FCGR2B KLK6 SERPINA3 SPI1 SP1 TNFRSF1A ITGAX LY86 RASGRP3 AR MTTP IGF1 SLC11A1 ITGAM IRF8 IL10 TYROBP IGFBP5 S1PR3 TLR7 RELA HEXB HLA-B LYN SAMSN1 LCP2 SELPLG TGFB1 LAPTM5 STAT3 TF MYO1F MAFB

Column: 825157.f5.xlsx-eIF2alpha_IPA_results_txt-Unnamed_26
Genes (44): PIK3CG NCKAP1L IGFBP5 SLC11A1 SELPLG OSMR LAG3 TP53 SP1 SLC14A1 ITGAM GFAP ITGB2 SPI1 LCP2 ITGAX NAIP CEBPA MYO1E SERPINA3 LAPTM5 STAT3 TREM2 MAFB MYO1F HLA-B LCP1 TF HPGDS RUNX1 STAT6 NPY2R PLEK TLR7 IGF1 JUN RASGRP3 TYROBP INPP5D RASA4 PLD4 SAMSN1 LYN HEXB

Column: 825157.f5.xlsx-eIF2alpha_IPA_results_txt-Unnamed_27
Genes (39): LCP1 LYN IGF1 TNFSF11 P4HA3 MAFB HSPG2 ITGAM ITGB2 SLCO2B1 TREM2 LAPTM5 TF NAIP TLR7 TNFRSF1A IRF8 RUNX1 TNF HPGDS STAT3 SEMA5A HLA-B LY86 EGF SPI1 SERPINA3 TP53 LAG3 RASGRP3 LCP2 SELPLG TYROBP INPP5D PLEK ITGB5 CEBPB SAMSN1 PIK3CG

Column: 825157.f5.xlsx-eIF2alpha_IPA_results_txt-Unnamed_28
Genes (35): LAG3 IRF8 INPP5D SPI1 LCP1 ITGB5 IGF1 TYROBP TP53 LAPTM5 MSN S1PR3 RUNX1 KLK6 PIK3CG PLD4 CEBPD PTAFR IGFBP5 LCP2 TNFRSF1A ITGAX MYO1F MAN2B1 PLEK TREM2 LYN GPNMB LY86 SERPINA3 STAT3 SLC14A1 ITGAM TLR7 EGFR

Column: 825157.f5.xlsx-eIF2alpha_IPA_results_txt-Unnamed_29
Genes (32): ITGAM SLCO2B1 LCP1 OSMR TP53 LY86 PLEK SLC14A1 STAT3 ITGAX TF MSN SPI1 INPP5D LCP2 LAG3 SLC11A1 SELPLG IL6 LYN MYO1F IGFBP5 PLD4 SAMSN1 NCKAP1L MYO1E ITGB2 EGFR RGS1 TYROBP GRN TLR7

Column: 825157.f5.xlsx-eIF2alpha_IPA_results_txt-Unnamed_30
Genes (28): TP53 LEP TREM2 SLC11A1 TYROBP EP300 ITGB2 SRPK1 INPP5D STAT3 NCKAP1L LYN ITGAX IL6 PLEK ITGB5 PIK3CG SLCO2B1 RASGRP3 S1PR3 MAFB LCP1 SERPINA3 IRF8 SLC14A1 TLR7 HEXB LY86

Column: 825157.f5.xlsx-eIF2alpha_IPA_results_txt-Unnamed_31
Genes (27): STAT3 RUNX1 LYN RASGRP3 ITGB2 PLEK MYO1F LY86 TBXAS1 PTPA MAFB TYROBP TF PIK3CG TGFB1 ITGAM KLK6 IRF8 IL1B SULT1C2 MYO1E S1PR3 SERPINA3 HPGDS LAG3 SPI1 UNC93B1

Column: 825157.f5.xlsx-eIF2alpha_IPA_results_txt-Unnamed_32
Genes (26): MSN TLR7 RUNX1 SLC11A1 TYROBP LAG3 TF SAMSN1 ITGB2 NCKAP1L ITGAM RASGRP3 LCP2 STAT3 MAFB LY86 LAPTM5 IGF1 RELA ITGB5 TBXAS1 TMEM176A PRKCD LYN S1PR3 TP53

Column: 825157.f5.xlsx-eIF2alpha_IPA_results_txt-Unnamed_33
Genes (28): OSMR ITGB2 CEBPA TOP3B SERPINA3 SLC14A1 STAT3 LCP2 SELPLG TYROBP SLC11A1 TF IGFBP5 PIK3CG NAIP MYO1F TLR7 KLK6 SAMSN1 NCKAP1L RUNX1 TNF TBXAS1 LYN TP53 LAG3 S1PR3 LCP1

Column: 825157.f5.xlsx-eIF2alpha_IPA_results_txt-Unnamed_34
Genes (28): NAIP SPI1 STAT3 SELPLG KLK6 UBC INPP5D TF TREM2 SOAT1 MAFB UNC93B1 TP53 PIK3CG SERPINA3 SAMSN1 TNF ITGB5 LCP2 RASGRP3 TLR7 VIPR1 CEBPA LYN CEBPB RUNX1 S1PR3 LAG3

Column: 825157.f5.xlsx-eIF2alpha_IPA_results_txt-Unnamed_35
Genes (24): CEBPB SLC11A1 PIK3CG KLK6 LYN LCP1 OSMR IRF8 STAT3 MSN SAMSN1 SELPLG MAFB VAV1 RASGRP3 TYROBP CEBPD TLR7 SPI1 RUNX1 ZNF91 LCP2 S1PR3 YWHAZ

Column: 825157.f5.xlsx-eIF2alpha_IPA_results_txt-Unnamed_36
Genes (23): JUN PLEK TLR7 PIK3CG SELPLG STAT3 CEBPA CSF3 RUNX1 TBXAS1 TYROBP MAFB NAIP SPI1 LCP2 TREM2 ITGAM UNC93B1 S1PR3 LAG3 SAMSN1 MSN LYN

Column: 825157.f5.xlsx-eIF2alpha_IPA_results_txt-Unnamed_37
Genes (21): PLD4 STAT3 ITGAX TREM2 TLR7 SERPINA3 TNFSF11 LYN SELPLG OSMR MSN LCP2 SAMSN1 NCKAP1L PLEK RUNX1 SPI1 MAFB TYROBP CEBPB S1PR3

Column: 825157.f5.xlsx-eIF2alpha_IPA_results_txt-Unnamed_38
Genes (17): MYO1F STAT3 CSF3 SERPINA3 PIK3CG EGF MAFB TYROBP LY86 SPI1 TREM2 RASGRP3 PLEK TBXAS1 SAMSN1 ITGB2 TF

Column: 825157.f5.xlsx-eIF2alpha_IPA_results_txt-Unnamed_39
Genes (15): ITGB5 SELPLG SLC14A1 TYROBP MAN2B1 EGFR PLD4 NCKAP1L RUNX1 STAT3 MSN TLR7 LYN PLEK JUN

Column: 825157.f5.xlsx-eIF2alpha_IPA_results_txt-Unnamed_41
Genes (15): C5 PIK3CG NCKAP1L PRKCD TF SERPINA3 TREM2 RUNX1 NAIP TYROBP S1PR3 LAG3 MSN STAT3 SAMSN1

Column: 825157.f5.xlsx-eIF2alpha_IPA_results_txt-Unnamed_42
Genes (14): RUNX1 NAIP NCKAP1L S1PR3 SELPLG OSMR LAPTM5 TLR7 TF TYROBP TP53 SPI1 STAT3 SAMSN1

Column: 825157.f5.xlsx-eIF2alpha_IPA_results_txt-Unnamed_43
Genes (14): SLC14A1 EP300 NCKAP1L TLR7 TREM2 TGFB1 S1PR3 OSMR PIK3CG SAMSN1 LCP1 TYROBP STAT3 SERPINA3

Column: 825157.f5.xlsx-eIF2alpha_IPA_results_txt-Unnamed_44
Genes (9): S1PR3 SELPLG SPI1 TREM2 TF LCP2 IFNG SLC11A1 PIK3CG

Column: 825157.f5.xlsx-eIF2alpha_IPA_results_txt-Unnamed_45
Genes (8): SPI1 SLC14A1 TYROBP EP300 STAT3 SERPINA3 RUNX1 LY86

Column: 825157.f5.xlsx-eIF2alpha_IPA_results_txt-Unnamed_47
Genes (8): SELPLG KAT2B MAFB STAT3 SERPINA3 RELA TYROBP TF
